Gene lists read by software from the paper's tables and supplementary files (Rummagene). Names were converted to human gene symbols, whatever the organism studied; row order is not kept.

Genes (16): AKAP12, APLP2, CCN1, EDN1, EGR1, FST, GLIPR1, IL1A, LSR, MALL, MYOCD, NEXN, PTHLH, TMCO1, TRIM31, TSPAN8
Column: 1755-8794-1-31.nxml--Unnamed_1
Caption: We found a large overlap in transcripts affected by LSR**1**  Consistently differentially expressed genes at all measurements after LSR knock down by both LSR siRNAs (log2 scale)AKAP12FSTAPLP2IL1ACYR61EDN1GLIPR1PTHLHEGR1MYOCDTSPAN8MALLNEXNLSRTMCO1TRIM31

Paper: PMC2492871
